Paper: PMC9715015
Gene lists read by software from the paper's tables and supplementary files (Rummagene). Names were converted to human gene symbols, whatever the organism studied; row order is not kept.

Column: nihms-1843955.nxml--TF
Caption: (transcription factors (TFs)) that may influence differences in transcriptional signatures between the two groups (**Table 2**)  Transcription factor binding site (TFBS) enrichment analysis of differentially expressed placental genes in spontaneous preterm birth (SPTB) vs. term delivery (TD).Table displays transcription factors (TF) and associated JASPER identification (ID) annotations, TF family, total number of genes differentially expressed (DE) between SPTB vs. TD, and TFBS identified within DE gene subset. Fisher score signifies enrichment of the genes that contain the TFBS in the DE gene subset as compared to the total genome, and Z-score indicates enrichment of the TFBS in the DE subset as compared to the total genome. Based on the dataset (E-MTAB-6701)a,b, we included placental cells predicted to express TF in placenta (>0.5 transcripts per million) and highest transcript count in most highly expressed placental cell type (italics)NKX2-5PRRX2SOX17HOXA5SRYTBPPDX1FOXA2ARID3ANFATC2GATA1FOXA1FOXQ1
Genes (13): ARID3A, FOXA1, FOXA2, FOXQ1, GATA1, HOXA5, NFATC2, NKX2-5, PDX1, PRRX2, SOX17, SRY, TBP
